Paper: PMC2883645
Source: Rummagene, which extracts columns of genes from supplementary tables. Genes are given as human symbols even where the study used another organism, and not in the table's order.

Column: NIHMS173022-supplement-1.xls-MoMLV_175_IS-GENE
Caption: obtained 200 and 187 valid integration sites (IS) for CatPac and MoMLV vectors respectively (**Supplemental Information**)
Genes (118): ACTN4 ACYP1 ANGPT1 ANKH ANTXR2 ANXA13 ARHGAP18 ATXN10 BET1L BIRC6 BRD7 C6orf62 CAMSAP1 CCDC27 CCSER2 CD82 CDH23 CDH7 CDK6 CIITA CLCN7 COPG1 CXXC5 DENND1A DMD DMXL1 EDC3 EFCAB13 EHD2 ELOC EPB41L2 ERI2 FAM114A1 GALNT2 GLRX5 GPATCH1 GPATCH8 GPBP1 GRB2 GTF3C6 GXYLT1 HINT3 HMGCL HNRNPLL IRF1 ITGB7 KANSL3 KDM2B LDLRAD4 LRBA LRRC8D LSM4 LYPLA1 MAML1 MAP2K2 MAP3K5 MAP7D1 MGAT4A MIB2 MOB4 MRPL48 MSL2 MTSS1 MYO1D MYOM2 NDUFS2 NEK3 NEK6 NLGN1 NLK NME4 NSMCE1 OSBPL6 PCSK6 PDCD10 PDCD6IP PDE3B PDK1 PIK3CB PMS1 PRR12 PTPN1 PTPRJ QRSL1 RFFL RFXANK RNF157 RSBN1 RUBCN SAP30BP SCARB1 SERP2 SFXN1 SKAP1 SLC22A5 SLC30A4 SLFN12L SPTSSA ST3GAL6 ST6GALNAC4 STXBP3 SUSD3 SVIL TAPBPL TBPL1 TENT4B TFB2M TGS1 TRIM40 TRIP13 TTC39C UBE2H USP34 UTRN VPS33A WDR81 XK ZEB2

Column: NIHMS173022-supplement-1.xls-Catpac_184_IS-GENE
Caption: obtained 200 and 187 valid integration sites (IS) for CatPac and MoMLV vectors respectively (**Supplemental Information**)
Genes (115): AKAP13 AKAP9 AKT3 ANK1 ANKRD31 ARHGEF39 ASH2L BANK1 BLVRA C6orf89 CBFB CCNY CEP135 CERS6 CHST11 CLDN14 CLPTM1L COA6 COPA CORO2A CRACR2A CRYZL1 CTPS1 CYB5D2 DDIT4 DYNC1LI2 DZIP3 ECHDC3 EP400 ERG FAM184A FGFR1OP2 FMNL3 FYCO1 GFRA1 GJC1 GPATCH3 GYPC HIF1A HPS4 HRH4 IFFO2 ITPR1 KDM6A KMT5A LASP1 LMO2 LRRFIP1 MBOAT4 MCM3 MICU2 MSGN1 NCOA7 NIPA2 NPC1 NRROS OGDH OSBPL3 OSBPL9 OTUD5 PAFAH1B1 PCM1 PCTP PELI1 PHACTR1 PHTF1 PIK3C2B PIP5K1B PMVK PNKD POLR2G PPP2R5C PRKCB PRUNE1 PSRC1 RAB27B RABAC1 RBM8A RGL2 RMDN2 RSAD2 SAFB2 SKAP1 SLC16A10 SNUPN SPECC1 SPRYD7 STAU2 STON2 SUFU SUGP2 SUSD1 SYCE2 SYNGAP1 TAB1 TAOK2 TBC1D9B TCERG1 TESC TGS1 TIMELESS TLN1 TLNRD1 TMEM209 TNNI2 TRIM45 TRPC6 TTC7B TTYH3 VCF2 VSIG4 YOD1 ZC3H4 ZNF324 ZZEF1
